Source: Rummagene, which extracts columns of genes from supplementary tables. Genes are given as human symbols even where the study used another organism, and not in the table's order.

Genes (12): TET2 JAK2 EZH2 CBL ASXL1 SF3B1 U2AF1 RUNX1 ZRSR2 SRSF2 TP53 DNMT3A
Column: v1.xml-Table_3-Molecular_Analysis

Paper: PMC13511014
